Paper: PMC4303108
Source: Rummagene, which extracts columns of genes from supplementary tables. Genes are given as human symbols even where the study used another organism, and not in the table's order.

Column: 13058_2014_423_MOESM4_ESM.xlsx-Additional_file_4-Additional_file_4_PCR_and_MS-HRM_conditions; 13058_2014_423_MOESM1_ESM.xlsx-Additional_file_1-Additional_file_1_Patient_flow_in_study; 13058_2014_423_MOESM3_ESM.xlsx-Additional_file_3-Additional_file_3_MS-HRM_primer_sequences
Caption: 3.0 mm MgCl2 (Qiagen), 200 μM dNTP mix (Fisher Biotech, Perth, Australia), 200 to **4**  Additional file 4: PCR and methylation-sensitive high-resolution melting (MS-HRM) conditions.(XLSX 12 KB)
Genes (11): APC BRCA1 CDH1 CDH13 FOXC1 GSTP1 MAL RARB RASSF1 TWIST1 WIF1
